Paper: PMC9663411
Source: Rummagene, which extracts columns of genes from supplementary tables. Genes are given as human symbols even where the study used another organism, and not in the table's order.

Column: 41467_2022_Article_34688.nxml--Gene
Caption: We used HyPrColoc to investigate colocalization between the MTAG-reported 3**2**  C-reactive protein top signals which colocalize (PP > 0.8) with any combination of the other examined traits explaining at least the 80% of the shared associationZDHHC18IL6RCRPAKT3GCKRSTON1-GTF2A1L:LHCGRABCB11THRBDHX36NLGN1ANAPC4RP11-362I1.1TMEM161B-AS1HIVEP1RNF144BMIR588LPLRP11-136O12.2NFIBLINGO2MLLT10ARNTLBDNF-AS:BDNFHSD17B12ZNF259RP11-70F11.7LDHBP1RGS6USP3HYKKADCY9TAOK2FTOAC012181.1TXNL4B:HPRCMIPCTC-490E21.12:CYP2A6APOESNORD112HNF4AADARB1
Genes (29): LPL, FTO, USP3, RNF144B, HNF4A, ZDHHC18, HIVEP1, THRB, CRP, RGS6, ABCB11, HSD17B12, LINGO2, HYKK, MLLT10, GCKR, NFIB, ZPR1, DHX36, APOE, TAOK2, ADCY9, BMAL1, IL6R, CMIP, ANAPC4, ADARB1, AKT3, NLGN1

Column: 41467_2022_34688_MOESM4_ESM.xlsx-Supplementary_Data_1-Unnamed_9
Caption: A schematic overview of our study is shown in Fig. **1**  Supplementary Datasets 1-16
Genes (188): FTO, CCDC171, RTN4RL1, PLTP, RNF144B, CYFIP2, KCND3, FOXP1, RANBP17, NAT2, ARHGEF28, JAZF1, FRK, SETD4, ANKS1A, GNAT2, HNRNPC, CCNL1, BAZ1B, CPNE4, WDR72, RGS17, VMP1, KCTD13, AKT3, SEC16B, IL1R1, MIB2, ORMDL3, LINGO1, HACD2, SOX5, GCKR, SERPINA1, SLC38A4, GALNT2, NBPF3, SYT4, NFAT5, ANK3, ABCG2, HLX, RBMS2, TFEB, BPTF, SLITRK6, SLC25A44, NEK7, TBL1XR1, JOSD1, ADARB1, SPHKAP, APOC1, CBL, CDHR3, OR4C11, CYP26C1, GSDMD, AK7, DNAH11, SF3B2, PPP2R2D, NTSR1, NPEPL1, ABCB11, MAP3K8, MAPK6, TUFM, IRF5, ZFPM1, KATNA1, CD33, ABCA6, TRIP12, IPO9, TDRD15, ADCY3, IL1RN, LIPA, MICU1, CAMK2G, FUT2, ZNF276, LPL, SMYD2, NEK6, DOCK7, COX6B1, MS4A6A, TMEM18, TBPL1, L3MBTL3, NLGN1, LDLR, TOP2B, GNG7, APOH, GPR137B, ARL14EP, IGF2BP1, ABO, EBF1, NUCLEOLIN, ATP9A, KCNB2, FBXL17, APOLD1, BMPR2, TLK1, FBLN7, NTM, ZMIZ2, GTF2I, MAML3, HNF4A, CCDC12, THRB, TMCC2, ZNF573, DAGLA, ZDHHC18, PKD1, CYP2W1, JMY, GYS2, NCOR1, PYGB, TSNARE1, ZPR1, TNFRSF1A, GADD45G, NPC1, FABP1, RAC1, DDB2, NLRP3, ARPP21, BNC2, KIT, IL6R, RGS6, BCL2L13, MSL2, HNF1B, DR1, MAP1A, UBR2, ONECUT2, HGFAC, ZBTB7C, AKAP6, CUX1, RREB1, ENTR1, LINGO2, ADH1C, IL4R, HSD17B12, VPS13C, AIP, BMAL1, MLLT10, QSER1, TNIP1, ITPR1, FARP2, RBX1, STRN, USP3, ABCG8, TAF4B, PGM5, CRTAC1, HYKK, NFIB, CMIP, ATG16L2, LRRC25, ADCY9, NYNRIN, CAMTA1, PTPN2, LEPR, SCN4A, SOX6, GRIA1, PTPRF, ANAPC4

Column: 41467_2022_34688_MOESM4_ESM.xlsx-Supplementary_Data_2-Unnamed_9
Caption: A schematic overview of our study is shown in Fig. **1**  Supplementary Datasets 1-16
Genes (186): RAPSN, PRSS55, RNMT, FDFT1, CENPA, TMEM79, CEACAM20, RPS6KA1, CCDC34, ABCB11, ARMC7, DAGLA, HNF1A, FOSL1, ZMIZ1, SPATA31H1, FTO, RORA, MACF1, ABCG8, ADCY5, PTK7, P2RX7, GCN1, SLC27A3, RSPO3, LEPR, CADM3, OASL, PAX8, MLEC, PPP5C, CARM1, ITGA1, IL1R1, KDM2B, BABAM2, CRP, NLRP3, RELB, FOLH1, MC4R, HNF4A, MYPOP, DUSP23, WDR72, CREB3L1, RGS6, CCNP, GADD45G, DYNLL1, ONECUT2, DNAJC6, AKT3, GTF3C2, L3MBTL3, OPA3, RAB35, PSD4, AK4, PGS1, INTS3, GATAD2B, FAM114A2, BLK, ERI1, CIT, PDE4B, HNF1B, TNKS, SLC5A6, TMEM18, SOX5, ADH1B, ANAPC5, LRRC55, AQP10, MAFB, ARSB, PSME3, APOC1, CAD, DEFB135, BCAM, TFEB, TPM3, SOCS3, AK5, CHRNB2, IFI16, AFF4, C12orf43, PXN, GTPBP1, COX6A1, SALL1, CLASRP, C1QTNF4, ERCC2, GCKR, P2RX4, CNOT12, ONECUT1, DPF3, CETP, HOXB7, FCRL6, IL36G, IFT172, PTPN2, ZBTB46, TEF, XKR6, CBX6, SHE, CEP192, EML2, NECTIN2, GAD1, LYZ, NUMB, TOP1, RPS6KB1, MAP4K4, SRSF9, CFAP45, CRK, PATJ, IP6K2, GBX1, CYP26A1, FOSL2, MAPK8IP3, IL38, USP44, TRMT11, SEC16A, DPYSL5, ADAR, ALPL, ATP8B2, TOMM40, BCL3, JAK1, HNRNPA1L3, NRBP2, CABP1, CAMKK2, ZNF793, KAT5, OR2B11, SNX11, ZNF106, SOX7, ADCY3, ZNF644, KCNN3, APMAP, SEMA3F, NUDC, SPPL3, MFHAS1, TRPS1, STAT3, TDRD10, GLMN, IL6R, HFM1, KANK2, OPRL1, ZNF3, SERPINA6, PPM1G, MSRA, GATA4, BICDL1, COQ5, OR9G1, CELF1, NSMCE2, EIF2B4, TOMM7, IL1B, WWOX, ZNF227, APOE

Column: 41467_2022_34688_MOESM4_ESM.xlsx-Supplementary_Data_3-Unnamed_10
Caption: A schematic overview of our study is shown in Fig. **1**  Supplementary Datasets 1-16
Genes (1177): ZNF335, NCOA6, PRMT2, PNPLA3, PRKD1, PRSS55, LAMB2, CHRNA4, UBE2R2, IFIH1, PHC1, SEC14L6, DCC, DGCR8, UBAP2L, PHACTR1, L1TD1, JADE2, MT2A, VGLL4, CDIPT, HCK, TCEA2, NFIX, CIB4, TMEFF2, GAP43, PARD3B, ERLIN1, DGKG, GIPR, DLG2, PTTG1IP, RMC1, ERI1, ZKSCAN5, SSBP2, GGNBP2, TULP1, SLC12A3, PCSK7, PDILT, CAMK2B, KANSL1, LEPR, HIP1, DNAH1, PCDH17, LYZ, CTSB, CASZ1, OR4A16, ALKAL2, AP3B2, NPPB, NUDT21, NSD1, ARPP21, FHIT, KIF15, FCGRT, AGAP1, NLRC5, ADK, RNF144B, DYM, CALCOCO2, PURG, UNCX, SIGLEC1, FAIM2, CENPO, PDE3B, NFIB, SLC10A7, STRN, SMCO4, ATG4C, PDZRN4, TUSC3, CCDC57, BBX, MC4R, GPR141, CAMKK2, CBX6, TCF7L2, CD19, TEF, USP37, AGBL4, PBX4, MTARC2, UBASH3B, MGA, TDRD15, DGLUCY, CETP, ASPM, SULT2B1, LSAMP, PAFAH1B2, KLF3, CRB2, MICALL1, MAN1A1, IL27, DNAH17, NRP1, UBE2L3, DRD2, NTRK2, HIVEP2, CNTNAP2, SPOCK1, CNIH2, SYF2, MDGA2, CNNM2, GRP, TRIB1, PEPD, C12orf42, NBEAL1, BCL2L13, CYP1A1, REEP3, CRIM1, GFRAL, METAP1D, TTI2, RAI1, CPT1A, GSDMB, ADAMTS7, PLA2G12B, EPB41L4B, STARD3, APOB, GRM3, ESRP1, CHID1, NHSL3, BTBD9, PTPRN2, PCSK2, BCL9, BCL7A, SOCS3, INSIG2, KIRREL3, FIZ1, APOC1, EFR3A, PDS5B, CGGBP1, XXYLT1, SCN5A, CEP120, HEG1, ZSWIM6, NCAM1, CAST, ZMYM2, SLC12A5, R3HDM2, SCARB1, CSNK1G2, UBE2K, TMEM255B, HGFAC, AXIN1, MAPK10, ABCG4, ZDHHC18, ATP1B2, CACNG3, KCTD15, GPAM, MORF4L1, TUBG1, HMGB1, HIF1AN, CGREF1, FGF19, CDKAL1, NPR3, KLC1, LRFN2, ERICH3, CADPS2, CYP26C1, ABCA8, GPR180, GIPC2, AGRN, ZNF14, HYKK, NKAIN2, PTK6, GRM8, TNRC6B, ARID2, EML2, CDH9, TPRA1, BPTF, CALB2, MT1H, BMAL1, POMC, MCTP1, HIVEP1, LILRA5, RIC8B, SLC22A1, RSU1, GABRB3, ANAPC10, WFDC9, SLA2, RPH3A, PJA2, PTP4A1, ADCY9, NTHL1, CRTC1, ZFYVE21, SEC16A, PPM1K, IQGAP3, APOH, ZBTB35, SETD5, RIMS2, PPP1R3A, FDFT1, SLC44A2, CCL28, MRPL11, ADAMTS10, ABTB3, FFAR4, STAG1, SKAP2, CHRNA3, YLPM1, ERGIC3, AKNA, NCOR2, LYPD1, SETBP1, ARL14EP, RARS1, CDK5RAP3, LGR4, HIC1, KANK3, BABAM2, RGS12, MSRA, PSIP1, SALL4, B4GALNT4, HS6ST3, SUPT3H, SGCZ, MRAS, EGLN3, HLX, SNX17, MT3, RFT1, PPM1G, HECTD4, KLHL20, RAB21, FIGN, ALDH1A2, TCF20, NUP160, SHISAL2B, RAD54L2, RUSF1, PDE1A, ADARB1, LRMDA, MT1G, COX6A1, CRACDL, ARFGEF2, TOM1L1, FNBP4, BCL3, RFLNA, COG4, ANKDD1B, KANK2, RCAN2, ABHD11, DLG4, SLC9B1, PITPNM2, ARL15, CRY2, SUGP1, GABBR2, RIPOR2, TEX29, DPF3, STK33, SOX5, CSTPP1, TFAP2D, DOK7, STOML1, HMGCR, CDH13, EHBP1, CHRNB4, EML3, TLCD3B, MVK, HSPA4, CLVS1, BTBD2, ANKLE2, EXOC6, SLC15A5, BRWD1, BCL11A, PTPN7, CCDC61, LYZL4, MLIP, KRTAP4-12, MTCH2, CPNE2, AK5, MVP, PAM, ADCY3, VIL1, MYBPC3, CEP68, PDXDC1, MAP2K2, ABO, MAP2K5, MFAP2, SYMPK, SPPL3, WWC1, ZNF423, DHX38, STAB1, PPARG, INTS10, ADGRG6, APOA5, DPYSL5, PRPH2, MSI2, CCND3, POLR2A, VEGFA, LRRC55, GRB14, CNOT12, COMMD10, WNK1, TNC, RSPO3, CDC25C, VRK2, NUP210, RIT2, CHST10, TRIM66, SPHKAP, PCDH8, HOMER2, MON2, MYO18A, SETD2, ERBB4, CYBRD1, CFL1, CFAP65, GDF15, RELN, ALPK1, CIBAR2, KAT8, ENTPD6, CREB3L1, ABCG8, GSK3B, SLC9B2, DYRK1A, VPS11, MTARC1, CCNE1, NAALAD2, SH2B1, PTPRA, NATD1, USP38, CBFA2T2, ABHD17C, LCORL, ROBO1, CCND1, SKAP1, LILRA3, RNF214, MACO1, PCSK9, SAE1, YWHAZ, ITGAL, RPS6KA5, CACNA1C, ZNF19, SMARCA2, DHRS11, PRKCB, UBXN7, OPCML, KLHL27, NSUN3, ZHX3, LYSMD2, VPS37D, MLLT10, FBXL17, RASIP1, TNFAIP8, CADPS, OASL, HSD17B11, PLCB3, ULK4, RSL24D1, BRSK2, NOL4L, ZBTB7C, DOCK7, ZFYVE1, NPC1, MIGA1, SEC16B, TRIM8, B3GAT1, CRIPT, PLCB1, CTDSP1, SPC24, CTNNA2, GPC1, ST6GALNAC5, CPS1, FIBCD1, CPNE4, PPFIA3, TRIM35, MYO1H, PIK3C3, PCGF5, PRMT7, CPNE7, BUD13, ITPKC, USP3, SLC14A2, EVI5, TNRC6C, GADD45G, RANBP17, NLRP1, GTF2I, MACF1, MYO1F, TRIM54, TMC5, FRK, ZCCHC7, EPHB1, OBSCN, FAM13A, ANKS1A, CCDC171, TNRC6A, ARHGAP1, NR4A2, HGSNAT, VCAN, PDE3A, MKRN2, PTPRJ, SNX10, ABCG5, PAX2, DCP1A, TPM3, RTN4, MPHOSPH9, RABGAP1L, SNRNP35, MAST4, ARMC2, SF3A2, CALCR, CACNA1D, TMEM196, SLCO3A1, FREM1, PLG, ELAVL4, ITGAM, RAB11B, IFT38, MAFB, GLS2, OLFM4, GRID1, CYP26A1, ENAH, IREB2, AMBRA1, CLDN11, GAS6, RAB2A, SYT4, DDX17, POC5, ZBTB20, AP3B1, NSFL1C, SP4, DSCAML1, LPAR5, KCNB2, FTO, GCKR, MT4, ADGRB3, SKOR2, TAFA5, PRUNE2, ASIC2, NFAT5, JMJD1C, CELSR2, ENTREP2, TAOK2, HACD2, FHIP1B, UBE3D, FAM117B, PSMA4, STAT3, LARS2, ZNF280D, GRID2, NLGN1, CENPA, SOX6, SLC25A37, HERPUD1, DSCAM, HBEGF, UBN1, APOC3, NPY, SCAF4, SLC2A2, GRIN2A, ASAP3, ARAP1, CDC25A, LPA, USP1, GCK, MAST3, TMPRSS11E, RORA, AKT3, DNAJC11, FRMD5, PAX5, CBLN4, CSDE1, IDE, CD300LG, IFT57, JAZF1, TYW1B, ZC3H4, FGFR1, PRKN, PKD1L3, RP1L1, MYBPHL, TXNL4B, RALYL, EMC3, MFAP3, DENND1B, CPEB3, TBKBP1, NCOA1, MEGF11, OGFOD1, BCAM, KCNH5, KLF7, EEF1A2, CYP2W1, CWC22, GCNT4, HAVCR1, OR5L2, ZNF106, F2, VPS9D1, ACAA2, INKA2, GPR139, ANK3, DNAH11, SLCO1B1, TANGO6, PCCB, SENP2, IGF2BP1, SLC25A44, PLTP, AUTS2, MYRF, CACNB2, R3HDM1, SEMA4D, KIF9, ANKRD26, ATP2A1, PSMC3, MYH15, TRIM47, ERC2, ZBTB7A, SNTG2, DIDO1, ARHGEF28, CPEB4, PID1, ADAR, TCF12, SALL3, FOXP2, SLC25A22, ADH1B, KCNH2, TRAF3, SUGP2, EDNRB, PANK4, TMEM258, R3HCC1L, EXOG, CYP2B6, M6PR, CELA2B, ANAPC4, ADCY5, RBM6, HIVEP3, HHIP, GLP2R, NCOA5, SLC2A4RG, ACTB, TFAP2B, PHLPP2, TRPS1, ADGRL2, ZNF652, ANGPTL4, YEATS2, DCST2, MAMSTR, RAB3IL1, FADS3, MAP3K3, RPTOR, SLC18A1, CCDC159, CYP7A1, ZC3H11B, NUP93, NUMBL, PHF2, YTHDC2, CRP, DOCK6, NALF1, SSR2, KANK4, OR8K1, CHST8, FGFR4, LDB2, GPR75-ASB3, HTT, TAL1, GALNT2, GNAQ, CSMD2, DAGLA, NEBL, FEZ2, CSF1, LDLR, HSD17B13, FAM163B, NT5C2, LIPG, HNRNPK, SEMA6D, CAMTA1, CWH43, AGBL5, ADD1, CAD, TRANK1, PIK3C2G, TTLL11, DLK1, CMIP, DBH, GRIA1, MAP2K1, FHL2, APOA1, E2F3, DDB2, EBF3, DGKI, GALC, JMY, MTIF3, GALNTL6, PLCL2, MAGI2, SP1, TEAD3, WNT1, FZD9, POM121C, MPP3, DPH1, RGS17, RBM19, PIAS4, RARB, CHLSN, CADM1, PRKG1, ARFGAP2, CSMD1, TNFSF10, ZMIZ2, JUND, GATA4, TOP1, CLIP1, BBS2, LRP5, SYT14, FLT3, EXT1, RPGRIP1L, SSH2, MMAB, EBF1, COBLL1, PCSK6, PSKH1, CRTAC1, PRRC2C, COLEC11, RSBN1L, ASXL3, MED27, VWC2, IGF1R, SPATA18, FBXL18, CFAP74, DGKZ, HBS1L, COQ8B, NR1H3, STK35, HMGA2, ZMIZ1, ANKRD28, INPP4B, GPN1, FBN3, SLC30A3, ABCG2, PCDH7, BANP, STX1A, DTNB, SDK1, CELF1, SALL1, DNAJC6, GOLGA2, FGF21, BAZ1B, SDCCAG8, ATOSA, OLA1, NRXN3, DDX42, IFT172, SDC1, ZDHHC21, IRF2BP2, BOLA1, SSBP3, ITCH, MTTP, MCM6, DHX36, KCNH6, WDR72, EYA2, CHRNE, AARS1, BTRC, COL16A1, CHFR, MYPOP, TIMM29, UHRF1, HAPSTR1, RASA3, ROBO2, LTBP4, ZCCHC8, NAT2, GRB2, BCL2L11, UBXN6, INSR, PRAG1, LMX1B, UNC5CL, NCKAP5, CCK, TEX10, SBNO1, TMEM151A, HPN, CABCOCO1, MAPK11, WBP2, NAALADL1, FADS2, LPL, SORBS1, BCL11B, ARHGAP15, PREB, MAU2, THRB, ASAH1, ANKS1B, SLC39A8, FLACC1, KRTCAP2, PEMT, SPINT4, IGLON5, ATP2B2, DUSP6, TKT, STAP1, SLC22A3, RBMS1, TOMM40, POU2F1, KCNQ5, GLI1, RNF2, NTNG1, PSD4, AP1G1, XKR6, HNF1A, SH3RF3, SCUBE3, FSTL5, HEY2, ST3GAL2, LRP1B, AKAP6, TNIK, SLIT2, CAPN1, RFTN2, PDGFD, PRMT6, SPI1, MYO5B, RTN4RL1, MAP2K7, RESP18, LINGO2, FAM114A2, PARD3, RERE, STK36, LILRB5, NXPH4, KLF16, SYT3, CABP1, CPD, NFIL3, CEP164, DIAPH3, PTGFR, MST1R, SLC22A12, TRIP12, IQSEC1, NEK6, MON1B, DDC, KCNIP4, MLXIP, FOSL1, GNAO1, AP1S1, PLA2G6, PDE1C, IPO9, PPP1CB, TLE1, SLC41A1, IGF2R, NTM, EFR3B, PGAP3, JAKMIP3, TRIP11, IQCF1, TOPAZ1, ELP3, TGFBRAP1, IL6R, SPTY2D1, PTPRD, TCTN1, CCNL1, OPRM1, KAT5, TSNARE1, COP1, SRSF1, SLC67A1, RAP2A, ERBB3, IQCF2, ETV5, KCNJ12, PGPEP1, INHBC, DNAJC13, DNMT3B, GRIN3A, AKT1, PKHD1, SEPSECS, DYNC2H1, ENO4, SLC22A2, KCNK3, BAIAP2, TTC12, ELOVL3, DNAH2, HIP1R, AKR1C4, NAT1, MADD, P2RX4, DAB1, NSMCE2, MAD2L1BP, GFPT1, ATXN2, NR1I2, GALNT16, NRXN1, ZNF536, EFNA5, CHRNA5, DSE, APOE, SLC5A6, CSGALNACT1, CCDC182, UNC5C, ART3, TP53BP1, PMFBP1, MEX3A, DHH, TREM2, MAP3K7CL, ZFPM2, PSMD3, GOLPH3L, IGSF23, ZNF76, ARIH2, MAML3, BEST1, FBRSL1, UNC79, SULF2, SSR3, OR8U3, PLCH1, SCN2A, PSME3IP1, MAPK8IP1, GPIHBP1, PPARA, ABCA1, BMPR2, MTRFR, NECTIN2, APOA4, HYAL1, BARHL2, REC114, NBEA, SLC16A9, VPS13C, IFT56, CALN1, OPTC, BACE2, GAREM2, NRG1, ZNF253, RAB27B, SLC35E2B, CDH22, CCSER1, LRIG1, ZPR1, TRPM3, MCC, KCTD8, PLPP3, SNX19, DNALI1, ADRB1, ZNF668, RASA2, INPP5A, HCAR1, BCL2, SNX13, STK24, PPIE, PDE4B, GBE1, ANO10, COMT, PIK3R3, KIT, ASCC3, MAD1L1, PPARD, PDIA2, POLK, ZFPM1, OTUD7A, ITIH1, P4HTM, DYNC1I2, TPM1, MPPED2, ATP6V0D1, MLXIPL, KSR2, CAMKMT, CBLC, PTPRG, SMARCC1, DGKB, IL34, L3MBTL3, RSRC1, RELB, SNTB2, HNF4A, OPRL1, KDM2B, ABCB11, IRF2BP1, SGMS1, DENND1A, POU6F2, DNAH10, CLPTM1, DIAPH1, CHRNB3, RBBP6, TLE4, CD47, KAT6B, DAGLB, GLB1L, SIK3, PRDX5, CTCFL, PATJ, PPP3CA, TIMD4, SPARCL1, TMEM18, BANK1, NEGR1, ALCAM, SNX11, HSD17B12, BNC2, SIK2, BSND, PGS1, MACROD2, CADM2, PTPRM, AFF1, TTC39B, MTOR, MT1F, LDAH, LINGO1, MITF, KLF14, KMT2D, IP6K2, MARK3, DPYD, DEFB136, MOK, DNMT3A, GPATCH3, NBR1, ZFHX3, TRIM2, KCNMA1, LIPC, MYO1E, MCUB, RERGL

Column: 41467_2022_34688_MOESM4_ESM.xlsx-Supplementary_Data_5-Unnamed_9
Caption: A schematic overview of our study is shown in Fig. **1**  Supplementary Datasets 1-16
Genes (29): SCAF11, TEX30, HIVEP1, CACNA1D, ZCCHC2, DEPTOR, MYEOV, ETV6, ALDH1A2, MEIS1, PPL, ZZEF1, UBP1, CSNK1G2, GHSR, FST, MAP6D1, ZNF281, ORC3, LRRC43, USP20, PEX14, CWF19L2, RFLNA, MOK, ARHGAP10, NR1H4, LRFN2, DHX36

Column: 41467_2022_34688_MOESM4_ESM.xlsx-Supplementary_Data_7-Unnamed_1
Caption: A schematic overview of our study is shown in Fig. **1**  Supplementary Datasets 1-16
Genes (1172): R3HDM2, IKZF3, CCND3, LGR4, ENTPD6, UCN, ACOXL, RPAP2, MYL3, COX6A1, KANK2, MS4A4E, AMPD2, RAB37, LRRC25, OR8J1, RBM5, GPN1, VSX1, ZGPAT, PRORP, ATP5MF, PROS1, SLITRK6, DHX38, CCDC12, OR5M9, KLC2, APCS, MTARC1, SNAPC4, HGFAC, PLEKHH3, CHRNB2, VEPH1, CBX6, EPM2AIP1, RPL7A, STAT3, VEGFA, WWP2, NLRC5, GSTM4, ATG4D, SLC39A1, ACKR1, EIF5A2, HEATR5B, UBE2C, CD19, FOSL1, SRP54, OR5W2, ATXN2L, PPP2R3A, LCMT2, RANGAP1, SUN2, INKA1, FOXP1, CATSPER1, SKAP1, CLEC18A, CSH1, MAP4, MYBPHL, CLDN11, TCP11, ADORA2B, S1PR5, ZZZ3, LTBP3, RGS17, SHE, TOMM22, CBX1, ZPR1, FAIM2, MTF2, CLIP1, ZNF335, PRR30, RREB1, OR8K1, APOA5, ZNF469, TRANK1, FUT1, SOCS3, WNK4, WDR6, JAKMIP3, DNAJC30, CCDC134, PIGL, PKIG, LYZ, VHLL, RTN4RL1, PPP5C, ARIH2, C2CD2L, AKAP6, AUTS2, HSPE1, PHOSPHO1, PRKAR2A, RILPL2, ADAMTS7, APOB, HNF4A, PSMB7, SCN1B, ARHGEF28, SLC4A1AP, DYNC2LI1, KCTD13, HOXB2, PSMC3IP, JOSD1, MAPKBP1, UQCRC1, EIF3C, CLDN23, TMEM214, NTN5, NPIPB6, RNASEH2C, CACNA2D2, DAGLB, GON4L, FANCA, FUBP1, FIBP, OST4, BABAM2, SCYL1, MSI1, CETP, HSPD1, FCHSD2, OR9G1, NINL, NUP210L, LTAP1, NUMB, RETREG3, NFAT5, OPA3, STRC, NUDC, LKAAEAR1, CHRNA3, WFDC3, HSP90AA1, CSH2, MYRF, NCKAP5L, ARAP1, TFAP2B, REEP3, OR10J1, TTLL6, BRMS1, GIPC2, PLA2G4F, BCL7B, KDM2B, PAX8, DAGLA, OR5M8, DNAJC27, MCC, DGAT2, C17orf58, NEK6, ZNF652, SPATA31H1, ANKS1A, RMC1, CBL, CATSPER2, DNAJB4, SETD2, OR5AK2, MCAM, OR4A15, NTHL1, MRPL33, ATP8B2, LAMTOR2, YIF1A, GDPD3, GNAT2, MMP9, OR5J2, TXNL4B, INPP4B, PDS5B, CAMKV, STAT5B, IGF1R, PIGV, EP300, ACADS, GATA4, ZNF394, POC1B-GALNT4, ARID2, GPX1, STON1-GTF2A1L, OR8H2, TOMM40, LYSMD2, TEX29, CRTAC1, PMPCA, PRUNE1, DCC, DMXL2, ATRAID, ERBB2, SOX7, AGBL2, DALRD3, ZNF664, MLEC, PCCB, NECTIN2, ONECUT1, VPS37D, UBE2Q1, KRI1, TMEM219, ARHGEF26, CD300LF, PTCD1, SLC2A4RG, OR8U1, CYP26C1, CORO1A, CACNA1D, RHOA, OBP2B, CMIP, DOK7, NCKIPSD, PRPH2, MAP6D1, SDCCAG8, ATP13A1, TNNC2, PREB, NCAN, MAU2, CUL4A, FNDC10, HOXB3, CHRNA5, RARB, RGS12, PRKD1, CADM3, L3MBTL3, TMEM120B, GNAI2, CD79B, ABCG4, LMOD1, BTBD2, CEACAM19, ZFYVE1, ZKSCAN5, SALL1, TDRD10, LRRC3C, MLLT11, EMILIN1, HOXB8, INO80E, LPIN3, NBEAL2, MRPS21, CNOT12, SIRT4, PFKFB4, NFIA, CCR10, GPR61, ALDH1A2, SCARB1, HP, DR1, CCDC47, TSACC, OVOL1, NPIPB7, ZDHHC18, OR4X2, RANBP17, NLRP3, GPR149, SLC39A5, ACSL6, EPB42, GNG7, MYBPC3, PTPN23, OR4C13, CDK2AP1, GSTM2, STX1A, CGREF1, CAMTA1, GTF3C2, ANKRD52, TAOK2, PACS1, MPPED2, AP1M2, NCOA1, IHO1, NANP, TUBGCP4, OR8U3, UBE2Z, DENND4B, ABCG2, CEP192, CAMKK2, MIP, ADAR, PPL, OR5L1, GNMT, SLC14A2, BAIAP2L2, MED22, ITK, TDRD15, STAC3, HIVEP1, PSMA6, DNAJC1, CDK11B, KLHDC8B, CREB3L4, SCG3, PSD4, DCAF4, SRSF9, TTBK2, BDNF, TRIB1, LPL, MAPK6, MYOF, ECM1, SSRP1, RPL22L1, GPN2, DUSP6, CD248, SCAF4, TRIM54, SPG11, CST6, TUFM, LHCGR, TAF4B, ATXN7L2, IL27, HAX1, USP3, CPSF6, BMP8A, ARL14EP, TRAPPC6A, MAP3K3, RORA, DBP, TSC2, TMEM184B, MTCH2, LAMB2, TRIM51, TMEM18, SUPT7L, FGF21, C8orf74, ACSS1, EBF1, PMF1-BGLAP, DGKZ, NOB1, PSEN1, RELB, SCAF11, BSN, GMPPB, TEF, POMC, CSNK1G2, KRTCAP3, SYPL2, KDF1, PLA2G1B, NDUFS3, CISH, ENTR1, NDUFA13, CHADL, DEFB130A, MAMSTR, OR5T1, NTM, ASPHD1, OR4S2, OR5L2, RIN1, PTPMT1, MC4R, LDLR, LRFN2, AARS1, NDST2, DHFR2, PPM1G, CCDC92, CRTC2, ZPBP2, SOX6, SPATA33, CASTOR2, CRY2, AKT3, SCAMP4, HACD2, CLASRP, GLI1, OR8H1, NRXN1, GRB7, RTEL1, DNM2, BID, REXO4, OR4C16, NPIPB9, CBLC, ARL13B, ARPC1A, MEF2C, HYAL3, FSHB, R3HDML, TMED5, RP1L1, HPR, TMEM62, POM121C, NSUN3, OR5AR1, HNF1A, STRN, ANAPC4, SPHKAP, PRKCA, INPP5E, SPACA4, OPRL1, NUPR1, APOC1, HSD17B1, MAPKAPK3, RAB25, IL6R, TMEM151A, PRAG1, GIMAP7, SUGP1, PPIP5K1, APMAP, SLC30A3, SPHK2, PLCG1, CELSR2, TPM3, SIGLECL1, SHISA4, LINGO2, CSPG5, TRPS1, ZBTB7B, GLMP, OR4A16, SULT1A2, KDELR2, MAML3, JTB, FNDC4, INKA2, SBK1, ELP6, RIOK3, COASY, TSNARE1, TRAIP, GCKR, OR8I2, TRIM64C, ZNF789, UBAP2L, CLPTM1, PSMC5, PCNX3, CYP3A5, DPYD, CCDC71, MLH1, GPER1, F2, ZFAND2A, ZMIZ2, SF3B2, KAT5, B3GNT4, PACSIN3, NICN1, KHDC4, GH2, IL20RB, COX19, DHODH, ZBTB46, RAC1, CKAP5, SH2B1, SLC25A20, SLC4A8, PDE4B, ZCCHC4, TGM7, YEATS4, HOXB6, IGF2BP1, RNF123, CARM1, GTF2A1L, NPIPB8, BMPR2, AMIGO3, OR5D14, FRAT2, CA11, ANGPTL3, FUT2, MMP23B, SNX19, MIEN1, MCHR1, ABCG8, NFE2L1, DOC2A, PDAP1, GH1, SPRYD4, GLDN, OR4P4, OR10AG1, RPRD2, SART1, CPNE4, LIN7C, IP6K2, PRPF3, SAMD3, FCER1A, FAM114A2, GTF2IRD2, SMARCD2, SMARCC2, LRRC43, DNAJC5G, SS18, MIB2, KHK, BNIPL, PLA2G6, GNAT1, RIT2, TOP1, SUMO1, PTPRJ, TMOD3, PCSK1, NRBP1, LEO1, ATP9A, C19orf38, PDE10A, CYP2A7, MAP1A, UTP15, BCDIN3D, SRGAP3, DHX36, C1orf146, DOCK7, LEPROT, MST1R, IRF2BP1, NEXN, CHMP1A, SLC5A6, CEACAM16, SNX11, CYP2A6, DDX42, BPTF, STX19, DDX17, GNAI3, NCF1, NR1H3, AMT, SGCZ, ZNF106, GLMN, HSD17B12, FADS2, HLX, DIPK1A, MADD, CDK10, PAQR6, NCK1, DNAH11, EIF3J, CHRNE, CTDSPL2, OR5T2, ZCCHC10, PATJ, L1TD1, C3orf62, FNBP4, MIGA1, TMEM79, OR4C3, CACFD1, GALNT2, RBKS, IPO9, TRIAP1, IGSF23, LRRFIP2, SMARCC1, RAB1B, CCDC171, SULT2B1, ARPC1B, MANBA, FAM177A1, ATP6V0A1, JPH2, SLC35G5, NAT2, JMY, BCL3, C1orf56, SEMA6C, NR0B2, SMG5, OR4S1, TSSK6, CCT3, RHOF, DDX20, ZNF512, NANOS2, MCU, CCDC121, RPL5, NAV1, SPPL3, MON1A, OASL, TCF23, OR5M3, NLGN1, FST, DIABLO, TBL2, SYT4, HYAL1, GTPBP1, SEC16A, DEFB135, CELF1, CILP2, DNAJC6, CTSW, PLTP, OR5M1, DDB2, FBXO36, OR4C46, DPEP1, TRIM49B, PCED1B, PVR, VMP1, CIMIP7, BNC2, NKPD1, MTMR9, GATAD2B, FREM1, ORMDL3, YIPF2, OR8K3, PBX4, BCL7A, IFRD2, TM6SF2, MTRFR, CTSB, TACO1, SMARCA4, FOS, PSMA5, CCDC85B, ZNF276, HOXB7, TMED1, CKM, GINS1, TTC19, KCNB2, AOC2, OR4C6, HOXB9, HPN, CREB3L1, CENPO, TRIM48, NPC1, C2CD4A, TLR10, BLK, USP1, LAT, CENPS-CORT, TNFRSF6B, P2RX7, FCSK, CFL1, LIMD2, OR5D16, BAZ1B, INHBC, DPF3, PEX6, MAP1LC3A, AP5B1, VPS13C, QRICH1, OR5T3, UBR2, YEATS2, MPHOSPH9, ABCA1, STAT5A, LRRC55, PCDH17, VPS39, PSMC3, CFAP141, APLNR, RAB4B, USP33, GRIA1, OR5I1, DCAF7, RBM6, PTH1R, OR4X1, HIRIP3, MFHAS1, METAP1D, MEI1, FAM167A, C12orf43, LYRM7, CST7, COBLL1, C1orf54, PYGB, DRC12, RPL18, EFR3B, PCIF1, RASIP1, IL31, NPBWR2, OR4C5, OR4B1, TNRC6A, SLC39A13, MUS81, OIT3, ATP5MF-PTCD1, TMEM161B, GABPB2, APOH, GFI1, GIP, NPAS4, MAFF, SLC35E2B, PPP2R3C, PHB1, SPC24, OR4C11, SNX17, SURF1, CTSA, AK5, ACP2, OR5M10, ABCB11, KLHL18, CENPW, USP14, ZBTB7C, DNTTIP1, MLLT10, SETD5, CYB561D1, OR5AP2, TIMM29, P2RX3, POC1B, OR8H3, HERPUD1, G6PC1, HEYL, CUX2, CHRNB4, BUD31, GMIP, SPI1, ZNF839, GALNT10, TRIP12, MLXIPL, ADAP1, NHERF4, USP19, LRP4, PARL, KIT, MPV17, OR4C12, FZD9, NQO1, ANK3, ADCY9, FOXA3, NCOR1, SCN4A, MST1, DMGDH, PSRC1, MEX3A, NLRX1, STMN3, SNF8, ZMIZ1, JAZF1, TTC36, CSTPP1, ABI3, CSMD1, COL10A1, IREB2, SURF4, KIF9, CCNL1, SPNS1, RBMS2, OR5M11, VPS33A, ATP5MC1, RAB26, DAG1, DDX19A, AGBL5, OR5F1, GATAD2A, SEC16B, FRMD5, CYP3A7, OR10J5, APOC4, RAB13, TUBG2, FAM180B, P2RX4, SULT1A1, FADS1, RBM4, GAL3ST3, FRK, SLC25A44, ABHD16B, IFT172, KDELR3, RAD54L2, CAPN3, COQ5, CRP, MARK4, MFAP3, DMC1, NUP160, KPNA2, PMFBP1, LIME1, ATG13, SFN, DHRS9, NSMCE2, MSL2, TCTA, RAPSN, CDHR4, ZFPM2, EIF2B4, ADCY3, SLC2A2, SPIRE2, CDC42SE1, SEH1L, ARHGAP1, STRADA, BMAL1, HIVEP3, GPATCH3, FAM227A, CYP2W1, RBM25, LEPR, ABHD1, MSRA, LINGO1, FEN1, ASH1L, OR4C15, FNBP1L, CENPA, MOK, MICU1, THRB, ERI1, HAPLN4, SLC35F6, MAPDA, COL7A1, RGS19, PITPNM2, PTRHD1, DLG2, BCL2L13, STKLD1, USP44, UBA7, KBTBD4, SETD1B, TMOD2, KMT5A, MAPRE3, FTSJ3, VPS9D1, ADAMTS13, ANKRA2, LSMEM2, DNER, HYKK, TRAF7, TBX6, ADCY5, GTF2I, FDFT1, DNAH17, C3orf18, PGS1, EIF3CL, GIMAP6, RABEP2, CORT, SACK1E, SLC44A2, ARPP21, DEFB134, DOCK3, L3MBTL2, CSHL1, EXOC6, BUD23, MRPL11, QTRT1, HINT1, SIPA1, OPCML, XRCC6, FBXL17, SLC12A5, GLS2, CPSF4, BUD13, AQP10, MACF1, SOX5, DEFB136, NFKB1, CAD, PSMA4, CALCOCO2, CEP112, LPAR2, RPS27, CYP26A1, GCK, SLC2A6, ZBED8L, GADD45G, APOE, ABCG5, ATP2A1, CCDC18, PAPLN, SUGP2, NOP58, FTO, BCAM, ZFPM1, TP53BP1, CIART, OR8J3, EXOC3L2, SORT1, FOLH1, LDLRAD4, HEATR4, DCAF1, SREBF2, NFATC2IP, TMED6, ADARB1, OR8K5, METAP2, INHBE, STARD10, UBR1, GPR146, SNU13, SBNO1, OR5AS1, RFLNA, FEZ2, OGFOD2, IZUMO1, MAPK8IP1, BGLAP, APOC2, PABPC4, AMBRA1, ZNF513, ARFGAP2, YJEFN3, SPATA2L, UNC119B, ZNF655, C1QTNF4, ABHD12, CAVIN1, GSDMB, AMIGO1, PRSS55, KCND3, PINX1, MLX, P4HTM, ZHX3, KCNK3, CNTNAP1, FOSL2, MYPOP, IP6K1, SEMA3F, ADH1B, GPR4, SLC35G2, OR4A5, SNX32, OR4A47, NOTCH1, CHLSN, SKIDA1, SOD1, BLOC1S3, BHMT, CUX1, PHF21A, EML2, CENPV, CLN3, ARFRP1, OR5D13, TARS2, ACO2, DPYSL5, PPP1R3B, NAGLU, HCN4, B4GALNT2, CNIH2, XKR6, RERE, USP4, PNPLA3, CCDC34, TMEM258, ZSWIM7, ARID1A, POLA2, ABCB9, MAPK3, EVI5, APOBR, APEH, NEIL2, RNF10, STAG1, TCEA2, EFEMP2, PKD1, CBY1, TNKS, SCAP, TUBG1, GOLM2, GATC, MARS2, OR9G4, ARL6IP4, TEX264, GALNT4, SURF2, ZNF408, TLR4, ATG16L2, FAM220A, SGF29, NT5DC1, RSPO3, WDR20, ALDOA, PSME3, CABP1

Column: 41467_2022_34688_MOESM4_ESM.xlsx-Supplementary_Data_12-Unnamed_3
Caption: A schematic overview of our study is shown in Fig. **1**  Supplementary Datasets 1-16
Genes (7): HNF4A, ZDHHC18, USP3, FTO, GCKR, APOE, ZPR1
